Paper: PMC7017241
Source: Rummagene, which extracts columns of genes from supplementary tables. Genes are given as human symbols even where the study used another organism, and not in the table's order.

Column: genes-11-00046.nxml--Gene_Name
Caption: to be in the protein coding region, and their gene functions are depicted in **Table 4**  Summary of the gene functions and annotation based on the reference genomes available in the public database of the putatively adaptive panel of the SNP loci of T. ilisha populationsnrxn3b *TRIM67 *TTC13 *MTHFD1 *Grik2 *EXTL3 *PLCB1 *ITPKB *EXOC8 *NFIB *FBXO11 aPRLHRU2SURPMYO6GmpsEPR1Elfn2SLC7A10BLMHAADATSIDT2MYRFSFI1GABBR1PDHA1ACIN1TUBGCP6KDM6ACCNFHerc1ARAP1PPP1R9BPGM1MPEG1UBR3SRP68
Genes (22): AADAT ACIN1 ARAP1 BLMH CCNF FBXO11 GABBR1 KDM6A MPEG1 MYO6 MYRF PDHA1 PGM1 PPP1R9B PRLHR SFI1 SIDT2 SLC7A10 SRP68 TUBGCP6 U2SURP UBR3
